Paper: PMC4400839
Source: Rummagene, which extracts columns of genes from supplementary tables. Genes are given as human symbols even where the study used another organism, and not in the table's order.

Column: v1.xml-Table_1-Marker
Genes (14): CD7, ALK, PWWP3A, CD19, PTPRC, PECAM1, CD4, TNFRSF8, SDC1, VPREB1, NCAM1, CD38, CD8A, CD5
